Paper: PMC10924344
Gene lists read by software from the paper's tables and supplementary files (Rummagene). Names were converted to human gene symbols, whatever the organism studied; row order is not kept.

Column: 12885_2024_12063_MOESM2_ESM.docx-0-ABL1
Genes (11): FEN1, TP53, IDH1, SMC1A, NRAS, FLT3, CUX1, BCORL1, LEF1, CBL, KDM6A

Column: 12885_2024_12063_MOESM2_ESM.docx-0-ASXL
Genes (11): PDGFRA, RUNX1, CEBPA, MPL, IDH2, U2AF1, DNMT3A, BRAF, SMC3, GATA1, KIT

Column: 12885_2024_12063_MOESM2_ESM.docx-0-ATM
Genes (9): GATA2, SRSF2, ETV6, PHF6, IKZF1, MYD88, WT1, SETBP1, KMT2A

Column: 12885_2024_12063_MOESM2_ESM.docx-0-ATRX
Genes (10): GNAS, ZRSR2, JAK2, CBL, CREBBP, PTEN, SETD2, NOTCH1, STAG2, EZH2

Column: 12885_2024_12063_MOESM2_ESM.docx-0-BCOR
Genes (9): CBLB, TET2, FBXW7, JAK3, PAH, CSF3, SF3B1, PTPN11, NPM1

Column: 12885_2024_12063_MOESM2_ESM.docx-1-Gene
Genes (11): GATA2, WT1, CBL, IKZF1, FLT3, KMT2A, JAK3, CREBBP, CDKN2A, MPL, KRAS
